Paper: PMC13683036
Source: Rummagene, which extracts columns of genes from supplementary tables. Genes are given as human symbols even where the study used another organism, and not in the table's order.

Column: 41388_2026_3985_MOESM3_ESM.xlsx-Sheet1-Supplementary_Table_1_Primer_sequences_for_qRT-PCR
Genes (6): HES1, HEYL, NOTCH2, DLL4, NOTCH4, JAG1
